Paper: PMC11373625
Source: Rummagene, which extracts columns of genes from supplementary tables. Genes are given as human symbols even where the study used another organism, and not in the table's order.

Column: thnov14p4844s2.xlsx-Sheet2-Gene_marker
Genes (16): CD34, TF, CD163, CD3G, TTR, COL1A2, CD3D, ALB, VWF, ACTA2, CD14, COL3A1, CD3E, CD68, ERG, ENG

Column: thnov14p4844s3.xlsx-human_CD4T_markers-Unnamed_0
Genes (206): CEBPD, CTLA4, IL6R, ACP5, IL2RA, IRF4, NEBL, PPP1R15A, CD79B, SNAI1, TNFAIP3, PHEX, RGS11, GEM, PLK2, HSPB1, GZMK, LMNA, NR4A3, GNLY, ANXA1, CDKN1A, ITGA6, LGALS3, TTN, GNG4, GZMH, KLF6, KLRB1, PRF1, ZFP36L1, H4C3, HSPA1A, TRIB1, CCL4L2, DUSP1, RGS2, CXCR5, RBBP8, IL17A, TNFRSF10D, IL21, SAT1, ITM2A, NAMPT, ACTB, HLA-DPA1, PTPN13, TSHZ2, TBC1D4, SPATS2L, CRTAM, DUSP11, CKS2, BATF, GADD45B, AQP3, TYMP, IL12RB2, CD177, FOXP3, CD55, SAMHD1, ATF3, CD74, ALDH3A2, MAF, GADD45A, HLA-DPB1, GAPDH, IL2RB, GK, ATP13A3, RTKN2, TUBA1C, PHLDA1, TUBA1B, CD200, NFKBIA, MS4A6A, ID3, TIGIT, TNFRSF9, LDLRAD4, CD27, LIMS1, CCDC50, HOMER1, PLIN2, CLU, TNFRSF18, SLC4A10, RGCC, ACTG1, GPR183, LDLR, IL4I1, CHGB, SERPINE2, UBE2S, PRDM1, NRARP, CD4, SMC4, CD8A, TNFSF13B, HLA-DMA, IER3, STMN1, CADM1, FRMD4B, PIM2, LAIR2, IER2, PMCH, CXCL13, MAL, MAF1, PDE3B, AHR, MRC1, GLA, CRIP1, KIF20B, TNF, GBP4, TMEM150A, HSP90B1, HSPA1B, VDR, INSIG1, IGFBP4, H2AZ1, KLRG1, DUSP4, CLNK, COTL1, HPGD, H2AX, PASK, MT-ATP6, S100A6, FABP5, ITGB1, SCML1, TNFRSF4, LTB, IL7R, CDKN1C, S100A10, XBP1, ZDBF2, RHOB, KLF5, SLAMF7, VIM, FOSB, RGS1, BASP1, TUBB4B, IGFL2, MYADM, UGCG, JUN, ICOS, CTSZ, IL10, SOX4, GZMA, BIRC3, EGR3, EIF4A3, SELL, S100A11, FKBP11, ANXA5, EGR1, HLA-DRB1, F5, CD83, CCR7, ANXA11, CCL20, ZFP36, IFNG, JAML, DUSP6, FAAH2, POU2F2, MAFF, AREG, RASD1, NGFR, SOCS3, FOS, HLA-DRB5, CD320, HERPUD1, NUCB2, PALM2AKAP2, MARCKSL1, LAYN, YWHAH, CCR6, NR4A1, LGALS1

Column: thnov14p4844s3.xlsx-human_CD4T_markers-gene
Genes (200): ATF3, SERPINE2, GNLY, CD320, UBE2S, AREG, PALM2AKAP2, FKBP11, CCL20, F5, CD83, HLA-DPA1, GK, NRARP, GZMH, AQP3, SLC4A10, ICOS, PMCH, GAPDH, EGR1, CD27, IER3, GZMK, TBC1D4, CD200, ALDH3A2, CHGB, CDKN1C, SAMHD1, STMN1, GPR183, KLF6, RBBP8, CCL4L2, ID3, FOS, KLRG1, MAL, SOCS3, TSHZ2, GBP4, CCR6, ACP5, VDR, ZDBF2, CXCR5, HPGD, JUN, MRC1, DUSP1, TUBA1B, FOXP3, TNFRSF4, TTN, BASP1, HSPB1, PASK, ANXA5, UGCG, H2AZ1, JAML, EGR3, VIM, S100A11, IL7R, GADD45A, SPATS2L, HSPA1A, SAT1, IL21, GZMA, CKS2, IL6R, NUCB2, GNG4, HSP90B1, LGALS3, PDE3B, ITGB1, ACTB, IRF4, TNFRSF18, HSPA1B, RHOB, HERPUD1, IER2, LTB, PLK2, AHR, PHEX, IL2RA, PRDM1, IGFL2, PLIN2, S100A6, SLAMF7, POU2F2, CLU, KLF5, IL4I1, PRF1, CTLA4, IGFBP4, SMC4, TUBB4B, NR4A3, IL10, RASD1, SOX4, PHLDA1, ZFP36L1, CXCL13, TRIB1, IFNG, CRTAM, CTSZ, MARCKSL1, LGALS1, HOMER1, S100A10, GADD45B, KLRB1, LMNA, HLA-DMA, ZFP36, LDLRAD4, SELL, CRIP1, TIGIT, ANXA1, YWHAH, TNFRSF10D, RGS2, MS4A6A, DUSP4, FABP5, PTPN13, COTL1, MAFF, RGCC, BIRC3, EIF4A3, RTKN2, FOSB, NAMPT, ITGA6, CCDC50, TUBA1C, NEBL, INSIG1, CD4, BATF, CD74, IL17A, TNFRSF9, IL2RB, XBP1, PIM2, SNAI1, FRMD4B, MAF, FAAH2, TYMP, CEBPD, CD79B, ACTG1, ITM2A, H4C3, CCR7, NFKBIA, LDLR, KIF20B, TNFAIP3, SCML1, TNFSF13B, GEM, H2AX, CADM1, CDKN1A, TNF, LAIR2, LIMS1, GLA, RGS1, MT-ATP6, PPP1R15A, HLA-DRB1, CD8A, LAYN, NR4A1, CD177, CD55, MYADM, HLA-DPB1, CLNK, IL12RB2, DUSP6, ATP13A3, HLA-DRB5

Column: thnov14p4844s3.xlsx-Human_TRM_same-venn_genes
Genes (12): FOS, TUBB4B, ZFP36, FOSB, MYADM, PPP1R15A, RGCC, EGR1, DUSP1, HSPA1B, GADD45B, JUN

Column: thnov14p4844s4.xlsx-canonical_CD8_markers-Gene_marker
Genes (16): CXCR4, CD69, GZMA, CD3D, HAVCR2, GZMH, TIGIT, PDCD1, PCNA, KLRB1, CCR7, ITGA1, IFNG, ITGAE, CCR6, LAG3

Column: thnov14p4844s4.xlsx-human_CD8T_markers-Unnamed_0
Genes (411): KIFC1, EGR2, MND1, CRIP1, BRCA2, ICOS, IER3, RGS2, BUB1, HLA-DMA, SPATS2L, HSPA6, C1orf162, MAD2L1, TPX2, HJURP, IL2RB, GZMK, FTH1, EIF4A3, MT-CO3, DUSP11, TPM4, PLEK, GAPDH, CLSPN, KLRC1, EAF2, BEX3, CDK1, CD200, MCM7, TK1, CTLA4, ID3, AURKA, JAML, HPGD, S100A9, PTMS, PRDM11, ATF3, HLA-DPA1, H1-2, CCL4, MT-CO1, UBE2C, AURKB, LGALS1, BRCA1, LAP3, CCL3, XRCC2, TET2, JCHAIN, TTK, E2F8, BRIP1, AREG, STMN1, MCM10, AP1S2, CDC20, IL4I1, PPA1, SPC24, HLA-DRB5, SLC25A5, LIF, IL7R, FTL, ASF1B, DSTN, DEPDC1, CKS1B, PLK1, H3C2, EGR1, PRR11, H2AX, PBK, ANXA5, PPT1, ENC1, HLA-DQA2, NUF2, ICAM1, C12orf75, GPR183, HSPA1B, DSE, NAMPT, RGS1, KIF20B, CD160, SELL, CRTAM, CEBPD, LONRF3, RASD1, SMC4, HBA1, MYOM2, DUSP4, AQP3, IER2, CKAP2L, ITGB1, SPC25, HLA-DRB1, PRF1, RGS13, FAM111B, FCER1G, HELLS, CD27, PEA15, RND1, LST1, CDC25A, ZFP36L1, NUCB2, CLNK, UBE2T, MCM2, IGFBP7, GTSE1, KPNA2, TIGIT, HSP90B1, FKBP11, CCDC34, MCM3, UGCG, PLIN2, WEE1, HMGB2, VIM, DUT, GSTP1, KIF11, CD63, ITM2C, CDC6, ELL2, GMNN, ANLN, BAG3, H2AC14, MYBL2, PHEX, NDC80, KIF2C, PPP1R15A, PLEKHO1, PPIB, P2RY14, RGS21, TBC1D4, FGFBP2, CCR1, INSIG1, ANXA11, KIF23, CENPA, MAF, CDCA2, CIT, ARHGAP11A, TUBB, FOSB, KLRC2, TYMS, HMGN2, PRC1, KNL1, GZMB, CCR7, FGL2, XCL1, CD8B2, LILRB1, FBXO5, POLQ, SH3YL1, HBA2, PTTG1, SPTBN1, CCR6, KIF15, EGR3, YBX3, CCL3L1, HSPB1, SMC2, DIAPH3, NEK2, CD38, RBBP8, ATAD2, ESCO2, PAK1, GZMA, CD83, GINS2, POLR1F, GNLY, CDCA7, TNFAIP3, HBB, DTL, RGS11, TYROBP, SKA1, RPA3, RNASET2, GZMH, HOMER1, VCAM1, PLEK2, RHOB, CD8A, ANXA1, MT2A, H1-4, FCGR3A, FABP5, PALM2AKAP2, DLGAP5, MAOB, LAYN, HSPA1A, NCAPG, PDE3B, MELK, ECT2, PASK, MARCKSL1, GADD45A, ANXA2, CD74, SGO1, ANK3, HERPUD1, DHFR, MZB1, NET1, RGS16, PRDM1, NGFR, TSHZ2, RRM2, OSM, ZFP36, SAMHD1, SCML1, CKS2, MCM4, HLA-DPB1, CXCL13, H1-3, TXNDC5, CCDC88A, IL10, NCAPH, E2F1, MYADM, PCNA, PRSS23, KIF20A, CENPW, TROAP, BACH2, GBP4, MCM6, CENPM, ZNF683, CDKN3, POLB, CCNB1, CTSH, TNFRSF9, CCL20, HMMR, H4C3, CTSD, SAT1, MKI67, S100A6, SNAI1, ZWINT, PCLAF, TXN, CDC45, BUB1B, CDCA3, IRF8, TOP2A, DUSP6, ERRFI1, ADM, YWHAH, BIRC3, BATF, CDCA5, CDKN1C, CDKN1A, MAP3K20, LIMS1, CX3CR1, CD8B, SGO2, SWAP70, ACTB, LAIR2, MAL, KLF6, KLRG1, TMPO, IL6R, MCM5, JUN, UHRF1, IFNG, CEP55, NME1, KLRF1, SLAMF7, ACTN1, PDLIM1, PHLDA1, ATAD5, PRRG4, ACTG1, ITGA6, CD4, IFITM3, ASPM, MS4A6A, PKMYT1, HLA-DQA1, LDLR, KLRB1, LDLRAD4, XBP1, KIF4A, PXMP2, SLC4A10, TNFSF4, DNAJB4, XCL2, DUSP1, NR4A1, GADD45B, PLAC8, MEF2C, LTB, CD70, FOS, LYN, TTN, GLUL, TUBB4B, TNF, BIRC5, KIF14, RGCC, GLA, CDT1, CTNNAL1, FOXM1, SHCBP1, TEX14, CENPU, PLK2, MT-ATP6, GEN1, TUBA1B, PHF19, CCNB2, CENPF, CENPE, SOCS3, CD55, IL12RB2, GEM, ITGAX, HMGB3, CCL4L2, SPON2, CCNA2, BLVRB, PGAP1, COTL1, TUBA1C, FAAH2, RAD51AP1, NFKBIA, UBE2S, ITM2A, PIMREG, HLA-DRA, CHEK1, H2AZ1, H1-5, MAFF, ANP32E, S100A10, CDCA8, PRDX3, NR4A3

Column: thnov14p4844s4.xlsx-human_CD8T_markers-gene
Genes (403): HBB, NET1, SHCBP1, BATF, HBA2, SPC25, PHLDA1, MEF2C, DTL, CCL3, MAP3K20, CD55, EAF2, PXMP2, STMN1, PAK1, KLRB1, CCR6, HMGN2, RAD51AP1, ICAM1, HLA-DQA2, PRDX3, H1-3, DHFR, PTMS, TNFRSF9, RBBP8, CTNNAL1, DIAPH3, ERRFI1, HMGB2, FGL2, TEX14, KIFC1, TXNDC5, ICOS, PLIN2, ELL2, LTB, PLEKHO1, DNAJB4, NME1, FOXM1, CCNB2, UBE2S, CEP55, CD160, PLEK, PBK, PLK2, COTL1, ASF1B, HLA-DRB5, ANLN, CDT1, CD70, CTSD, CD63, KLRG1, ZFP36, BIRC3, H2AX, TTN, FCER1G, CENPW, MND1, POLQ, CDCA2, HSP90B1, TBC1D4, CKS1B, HMMR, NFKBIA, GADD45A, IL12RB2, BRCA1, C12orf75, AURKA, CCDC34, ITGAX, PRF1, KIF4A, KNL1, DUT, CDKN1A, ECT2, C1orf162, KIF2C, GINS2, SLC25A5, ACTG1, HLA-DMA, PASK, ANXA1, IL10, NUF2, TET2, LYN, FKBP11, RGCC, SMC4, HJURP, MELK, MT-CO3, CCL3L1, SPTBN1, GZMH, HSPB1, IGFBP7, PIMREG, KIF20A, HPGD, GEN1, HLA-DPB1, BAG3, PCNA, ESCO2, ITM2A, CDCA8, SPON2, H2AC14, CX3CR1, CD74, PLK1, UGCG, GTSE1, SLC4A10, HMGB3, TNFSF4, CTLA4, CD83, DUSP1, TOP2A, ENC1, TYROBP, AREG, CD38, ACTB, CDCA7, GZMB, TTK, TK1, UHRF1, RHOB, IL7R, OSM, ASPM, RGS1, HLA-DRA, MYOM2, MAFF, IL6R, MYADM, HELLS, CDKN3, CDKN1C, CENPM, PALM2AKAP2, TMPO, RNASET2, TIGIT, PRR11, LONRF3, PTTG1, CCDC88A, CD8A, FBXO5, TUBA1B, ARHGAP11A, PPP1R15A, EGR2, POLR1F, RPA3, HSPA6, GADD45B, FAM111B, HBA1, PDE3B, NEK2, EGR1, JCHAIN, AP1S2, MCM7, PDLIM1, FGFBP2, TXN, MAD2L1, CCL20, MS4A6A, GMNN, BIRC5, H2AZ1, TUBA1C, LDLRAD4, DUSP4, DLGAP5, MKI67, H1-5, CDCA3, NR4A1, CHEK1, PPIB, CKS2, SNAI1, CDCA5, IRF8, ANXA2, CENPU, E2F1, CD8B, SGO2, MCM6, HSPA1B, NDC80, EGR3, UBE2C, DUSP6, AURKB, GLUL, FOSB, KIF20B, CXCL13, FABP5, RGS13, ANP32E, S100A9, CLSPN, CENPA, TNF, ITGB1, NCAPG, KIF11, MCM3, WEE1, PPA1, DSE, CTSH, KLRF1, CENPF, TROAP, CKAP2L, FTH1, CCL4L2, SAT1, CCNA2, FCGR3A, DSTN, GLA, SMC2, PHEX, E2F8, GBP4, ZWINT, KIF23, LAP3, CIT, H1-4, MCM10, CD4, IER2, BACH2, H3C2, PHF19, CRIP1, PCLAF, IL2RB, AQP3, IL4I1, PKMYT1, CDC6, SCML1, BRCA2, MYBL2, ACTN1, SWAP70, CLNK, MCM4, HLA-DPA1, LGALS1, H4C3, NR4A3, ID3, MCM2, UBE2T, TPM4, POLB, XBP1, YWHAH, KIF15, VIM, CENPE, MARCKSL1, XCL1, SPATS2L, XCL2, NAMPT, CDC20, PRDM1, PRSS23, MT2A, IFITM3, MT-ATP6, HOMER1, TSHZ2, CD27, INSIG1, XRCC2, PGAP1, SKA1, RASD1, YBX3, CCL4, CRTAM, RGS2, PLAC8, ZFP36L1, BLVRB, HLA-DRB1, IFNG, BRIP1, S100A10, SPC24, PEA15, IER3, VCAM1, ADM, DEPDC1, GNLY, MAL, FAAH2, JAML, HSPA1A, CCR7, RRM2, ZNF683, NUCB2, MAF, KPNA2, TPX2, ATAD5, ITM2C, TYMS, GEM, ANK3, LAYN, SH3YL1, CCNB1, RGS16, PRRG4, MT-CO1, KLF6, LIF, LILRB1, MAOB, S100A6, GPR183, BEX3, LIMS1, ITGA6, SOCS3, LST1, GZMK, TUBB4B, JUN, KIF14, CDK1, BUB1, CD200, ATAD2, GAPDH, NCAPH, HERPUD1, LDLR, FOS, FTL, H1-2, ATF3, GZMA, MZB1, SAMHD1, KLRC1, KLRC2, BUB1B, PPT1, LAIR2, CDC45, ANXA5, GSTP1, TUBB, CDC25A, P2RY14, PRC1, MCM5, SELL, RND1, CCR1, SGO1, HLA-DQA1, EIF4A3, TNFAIP3, SLAMF7, CEBPD
